Paper: PMC13628728
Source: Rummagene, which extracts columns of genes from supplementary tables. Genes are given as human symbols even where the study used another organism, and not in the table's order.

Column: v1.xml-Table_1-Number; v1.xml-Table_2-Number; v1.xml-Table_3-Number; v1.xml-Table_4-Number
Genes (6): CLIC1 MSH5 BAG6 C6orf47 PRB3 GPANK1
